Source: Rummagene, which extracts columns of genes from supplementary tables. Genes are given as human symbols even where the study used another organism, and not in the table's order.

Genes (114): ACRBP, ACSF3, AEBP2, AMPD2, ANKRD11, APLP2, ARHGAP10, BRD1, BRPF1, C1QTNF8, CBFA2T3, CCNY, CD5, CD93, CDIP1, CELF2, CHMP6, CLEC16A, COQ8A, COXFA4L2, CTRB2, CTSG, CTSZ, DNAJC28, EDARADD, EOGT, ERC2, ETV6, EXT1, FNIP2, FOXK2, FPR3, FUCA2, GALNT15, GALNT7, GPT2, HDAC11, HK2, HMOX2, HYAL2, IL6R, IRF8, ITIH1, ITPA, ITPK1, KIF7, KRAS, LAP3, LIPA, LRPAP1, LYPD6B, MANEAL, MAPK8IP3, MFAP4, MPRIP, MRTFA, NAA20, NCOR2, NOTCH4, NPTN, OBSCN, OPRM1, P2RX4, PDE10A, PDE6B, PDIA5, PI16, PIP5K1C, PLVAP, POMGNT1, PPP1R16B, PRDM16, PRKAR1B, PRSS23, PSMB9, PTPRN2, RAB11FIP1, RAI1, RAVER1, RCBTB1, RCC2, RREB1, RSPH14, S1PR4, SEMA3D, SERINC5, SH3BP4, SHANK2, SIGLEC10, SKAP1, SLC39A11, SMAD9, SP6, SPEF1, SSBP3, ST18, SUMO3, SYTL2, TIMM10B, TMT1A, TP53BP1, TPCN2, TRAF7, TRIM10, TSC2, UNC93B1, VAC14, VGLL4, VNN1, VPS13D, YWHAG, ZC3H3, ZNF135, ZSCAN18
Column: 41467_2025_62005_MOESM4_ESM.xlsx-Fig_6-GeneNames

Paper: PMC12307604
